Source: Rummagene, which extracts columns of genes from supplementary tables. Genes are given as human symbols even where the study used another organism, and not in the table's order.

Genes (8): EWSR1, GLI1, GLI2, B2M, SMO, GAPDH, STMN1, GLI3
Column: cancers-12-03438.nxml--Genes
Caption: Richmond, CA, USA using SYBR Green Supermix reagents (Biorad). Primer sequences are provided in **Table 1**  Primer sequencesGAPDHB2MGLI1GLI2GLI3Ptch1Ptch2SMOSTMN1NKx2-2EWS-FLI1

Paper: PMC7699338
